Paper: PMC4591011
Gene lists read by software from the paper's tables and supplementary files (Rummagene). Names were converted to human gene symbols, whatever the organism studied; row order is not kept.

Column: pone.0138799.s011.xlsx-Sheet1-Genes_upregulated_in_the_SFs_liver
Caption: S6 Tables. Moreover, many genes were downregulated in the liver without accompanying histological abnormalities (**S7**)  Genes upregulated in SFs (liver).(XLSX)  Click here for additional data file
Genes (203): AATF ABCD2 ABCF2 ABHD15 ACACA ACBD3 ACSL4 AKAP1 ALG1 ALG5 ANKRD39 ARG2 ATAD3A ATF6 B4GALT1 BANF1 BOP1 C1QBP CALR CAPN1 CCDC43 CCDC59 CCND1 CERS1 CHMP2B CISD2 CKMT1A CLXN CMPK2 CNPY2 COBLL1 CPD CPT1B CTBS CTSE CYP27B1 DCUN1D5 DDIT3 DDX27 DDX3Y DDX52 DHDDS DIMT1 DIO2 DNAJB9 DNAJC15 DNAJC4 DNLZ DPAGT1 DUSP1 EAF2 EDEM1 EGLN2 EHD3 ELL2 ELOVL5 ELOVL6 EMC8 ERGIC1 ERLEC1 ERO1B ERP44 ESCO1 ESR1 ETV5 EXTL3 EZH1 FAM13A FAM219B FASN FBXO28 FICD FKBP5 FOXN3 FUZ FZD9 GFPT1 GLUL GMPPB GNL3 GREB1L GTF3C6 GTPBP1 HDAC9 HEATR3 HGH1 HIF3A HNF4G HP HPD HSP90B1 HSPA13 IFRD1 INSIG1 ISG15 JOSD2 KIAA0232 KLF13 KLF9 KLHL26 LEPROT LRAT LYSMD3 MFSD8 MTHFD2 MTPAP NAA50 NDUFAF4 NEU3 NPM3 NR2C2AP NUFIP2 OAZ3 ODC1 PABIR2 PCYT1A PDE6D PDIA6 PDP1 PGAP3 PHF13 PHKA2 PHKG2 PIM1 PIM2 PINX1 PLEKHA6 PLEKHA8 PLEKHF2 PNPLA2 PPM1A PPP2R3B PYROXD2 RAB6C RAI1 RAP1A RBM34 RETREG1 REXO2 RGS4 RILP RNASEH1 RRP8 RTN1 RUBCN S100G SBK2 SCGN SDF2 SENP2 SLC16A4 SLC23A2 SLC25A43 SLC25A48 SLC33A1 SLC35B1 SLC35B4 SLC35G1 SLC37A2 SLC3A2 SLC41A1 SLC7A3 SMOX SMYD3 SNX17 SPHK2 SRPRB SSB SYT1 SYTL4 TGOLN2 TIMM10 TIMM17A TMED5 TMEM183A TMEM208 TMEM39A TNFRSF21 TRAM1L1 TRAM2 TSFM TSR1 TTC31 TXNDC11 U2AF2 UBE2A UBP1 UCK2 ULK2 USP1 USP10 USP2 USP36 USPL1 VMP1 WDFY2 WDR74 XBP1 YAE1 ZFYVE27 ZMAT5 ZNF598 ZNRD2

Column: pone.0138799.s012.xlsx-Sheet1-Genes_down_regulated_in_SFs_liver
Caption: Moreover, many genes were downregulated in the liver without accompanying histological abnormalities (S7 and **S8**)  Genes downregulated in SFs (liver).(XLSX)  Click here for additional data file
Genes (338): AARSD1 ABCB11 ACBD4 ACOT13 ACTA2 ACTR3 ADGRA3 ADPRS AGMO AGTR2 AHSG AJUBA AKR1A1 ALDH16A1 ALDH1L1 ALDH4A1 ALDH8A1 ALKBH2 AMDHD1 ANKRD46 ANXA3 APEX1 APOF AQP1 ARL2 ARSG ATF7IP ATG14 ATP5IF1 ATP5MF ATP6V1F ATP6V1H AVPI1 BAD BAMBI BCL9L BLOC1S3 BMP4 BOLA1 BRI3 BTD BTK C6orf52 CBX7 CBX8 CCDC102A CCDC90B CDC14B CDH18 CDK1 CDK9 CDON CEBPA CHAMP1 CISD3 CLTRN CMBL CNP COLEC10 COLEC11 COLGALT2 COMMD10 COPS9 CORO2A COX4I2 COX7B2 COX7C COXFA4 CPN1 CPNE1 CRADD CRAT CREB3L3 CRIPT CSKMT CTSB CTSD CTSL CYP24A1 CYP7A1 CYYR1 DAPK2 DCXR DDTL DENND10 DERA DHCR24 DHRS7 DIO1 DLX3 DNPEP DPM2 DPY30 DTNB DXO DYRK3 EBPL EGR1 ENO3 ESD ESRP2 FABP1 FAM110A FAM151B FAM204A FAM89A FBXO21 FBXO7 FGA FGF19 FLCN FLT4 FOXJ2 FRS2 FRZB GCH1 GCOM1 GFM2 GIPC2 GPAT4 GPX3 GRAMD1A GSTA5 H4C3 HABP4 HAL HAND1 HAO2 HEXD HEXIM1 HLX HMGB2 HP1BP3 HPSE HSD17B10 HSD3B7 ID1 ID3 ID4 IMMP1L IMMT INSIG2 ITPKA JKAMP JPT1 KANSL2 KCTD12 KIAA0513 KIF18A KYAT3 LACC1 LACTB LARGE2 LRIG3 LSM6 LTA4H LZTR1 MACROH2A2 MAF1 MAP2K1 MAPK13 MB MBTPS2 MCAT MEAF6 MED20 MED9 METRNL METTL15 MGST3 MICOS10 MIF MINDY1 MIPOL1 MLXIPL MPV17 MRPL22 MRPL36 MRPL52 MRS2 MSRB2 MSX2 MT-CO2 MT-CO3 MT-CYB MT-ND4 MT-ND4L MT-ND5 MT-ND6 MTHFD1 MTMR4 MVP N4BP2 NAE1 NAPB NDUFAF3 NEIL1 NIF3L1 NIPSNAP3A NIT2 NKX6-3 NME4 NR0B2 NR2F1 NR2F2 NT5C3A NUBPL NUDT7 NUF2 NUMBL NXT2 OLAH OTOS OXGR1 PBLD PBX4 PCCA PCMTD1 PEPD PEX6 PFDN1 PFKL PGAM2 PGK1 PGM3 PIR PLK2 PLK3 PLRG1 PMM2 PPA2 PRDX2 PRKAG2 PROC PROX1 PSMA1 PSMB3 PSMB6 PSMB7 PSMC4 PSME2 PTN PUDP PXYLP1 PYGL QDPR QPRT RAB24 RANGRF RASSF6 RBM15B RBM17 RBM41 RBP5 RBPMS RDH5 RENBP RFC3 RNF216 RORB RORC RPE RRAS RTN4IP1 SAMD13 SCARB2 SCPEP1 SCUBE2 SDHAF3 SELENBP1 SH3BP5 SHBG SIK1 SLC25A10 SLC25A11 SLC25A21 SLC2A7 SLC30A8 SLC40A1 SOD1 SORBS3 SPG21 SPRED2 STS TAF2 TAF6L TAT TBC1D17 TCEA3 TFPI2 TGDS THOC1 TIE1 TIPE2 TKTL2 TM4SF4 TMEM106A TMEM106C TMEM126B TMEM158 TMEM216 TMEM220 TMEM39B TMEM45B TMEM50A TMEM60 TNFRSF19 TNPO3 TOR2A TPM1 TPMT TRAPPC1 TRAPPC2L TRIAP1 TSPO TSTD2 TTC33 TTC36 TYRO3 TYW3 UAP1L1 UBL7 UGT2A1 VMO1 VPS26C VPS29 VPS52 WBP2 WDR41 WDR45 WDR45B WDR59 YPEL3 ZBTB26 ZC4H2 ZFAND1 ZFP64 ZNF185

Column: pone.0138799.s013.xlsx-Sheet1-Genes_upregulated_in_SF_Ovary
Caption: Genes upregulated in SFs (ovary).(XLSX)  Click here for additional data file
Genes (876): AARS2 ABAT ABCA5 ABHD11 ABL2 ABR ABRAXAS2 ACACA ACAP2 ACBD3 ACHE ACLY ACSBG2 ACSL4 ADAMTS1 ADAR ADCK1 ADNP ADO ADPGK AFDN AGAP9 AGBL5 AGPAT3 AGPAT4 AGTPBP1 AHI1 AHNAK AK1 AK4 AKAP10 AKAP11 AKAP17A ALDH5A1 ALPL ALS2 AMBRA1 AMD1 AMER1 AMMECR1 AMY1C ANKFY1 ANKHD1 ANKRD27 ANKRD40 ANLN AOC2 AP1B1 AP1G1 AP2A1 AP2B1 AP3D1 AP5M1 APBB1 APC APH1B APLP2 ARAF ARAP3 ARFGEF1 ARFGEF2 ARHGAP5 ARHGEF4 ARHGEF40 ARID1A ARID4A ARIH2 ARPC1B ARRB2 ARRDC2 ASAH1 ATAD2B ATG16L1 ATG2A ATL3 ATMIN ATOSA ATP10A ATP10D ATP13A3 ATP2A3 ATP2B4 ATP2C1 ATP9A ATRIP ATRX ATXN1L B4GALNT3 B4GALT1 B4GALT3 BACE2 BAP1 BAZ1A BAZ1B BAZ2A BAZ2B BCAN BCAR1 BCKDK BCOR BFAR BIRC6 BLTP2 BLTP3B BMAL1 BMPR2 BNIP2 BPGM BRIP1 BRPF1 BTBD2 BTG1 C2CD2 C2CD3 CA6 CAB39 CABIN1 CAD CALM1 CAPN10 CAPN15 CAPN7 CARM1 CAV1 CBX1 CC2D1A CC2D1B CCDC50 CCN1 CCND1 CCNE2 CCNF CD2AP CD68 CDC37L1 CDC42BPA CDC42EP5 CDCA7 CEMIP2 CEP135 CEP152 CEP192 CEP350 CHD1 CHD2 CHD6 CHERP CHFR CHIC2 CHID1 CHPF CHPT1 CKMT1A CLASP2 CLCN3 CLDN11 CLPX CLSTN1 CLTC CLTCL1 CLTRN CMTM4 CMTR1 CNOT1 CNOT6 CNP CNPY2 CNPY3 COBLL1 COG3 COG6 COL1A2 COL4A1 COL4A2 COL4A5 COLGALT2 CRAMP1 CREBZF CREM CRTC2 CS CSGALNACT2 CSNK1D CTDP1 CTDSP2 CTHRC1 CTNNBL1 CTSF CTSH CUEDC1 CUL4B CXADR CYP11A1 CYP17A1 CYP24A1 CYRIB CYTH2 DAAM2 DAPK1 DAXX DAZAP2 DBF4 DCAF5 DCN DCUN1D4 DDA1 DDX10 DDX3Y DDX59 DEF8 DENND4B DENND4C DENND5B DEPDC1B DEPDC5 DHCR7 DHX37 DHX57 DIAPH1 DIAPH3 DICER1 DIS3 DISP1 DLAT DLG1 DMXL1 DNAJC13 DNAJC5G DOCK5 DOCK8 DOP1B DOT1L DPAGT1 DUSP1 DUSP6 DYNC1LI1 DYNC1LI2 DYRK2 E2F3 ECE1 ECM2 ECT2 EEA1 EFNA2 EFR3A EGFL8 EIF2AK3 EIF2AK4 EIF5B ELF4 ELK1 ELMOD3 EML4 ENSA EPB41L4B EPHA10 EPN2 EPS15 ERCC6L ERO1B ESR1 ETNK1 ETNK2 EVC EXOC3 EXOC5 EXT2 EXTL3 EYA1 F10 FAM110B FAM135A FAM13B FAM171A1 FAM91A1 FANCL FAR1 FAR2 FARP2 FARS2 FASN FAT1 FBXL17 FBXO46 FBXW7 FDXACB1 FKBP9 FLNA FLNB FMNL2 FNDC3A FOXL2 FOXN2 FRMD8 FRYL FSTL1 FXR2 FZD10 FZD7 GABPB2 GABRG3 GAK GALNT2 GARRE1 GAS6 GATA4 GATA6 GBF1 GCC2 GFPT1 GGT6 GIPC1 GJB3 GLRA2 GNPTAB GNS GOLGA1 GOLGA2 GOLGA3 GOLGA4 GOLGB1 GOLIM4 GOLM2 GPC4 GPM6B GPR108 GPR161 GRB14 GRIPAP1 GSE1 GTPBP1 GUSB HDAC4 HERC1 HIC2 HIF1A HIF3A HIRA HK3 HM13 HNRNPUL1 HOMER2 HOOK1 HPS6 HSPA12A HTT HYOU1 ICMT ID3 IFT88 IGF2BP3 IGSF3 IKZF5 INF2 INHA INO80 INPP5F INPPL1 IPMK IQCE IQGAP1 IREB2 IRF2BP1 ITFG2 ITGAV ITGB5 ITPK1 ITPR2 ITPRID2 IZUMO1R JOSD2 KANK3 KATNIP KCNG1 KCNK1 KCNQ1 KDELR3 KDM4B KDM5D KDSR KEAP1 KIAA0232 KIAA0408 KIAA1549 KIF13A KIF16B KIF18A KLC1 KLF12 KLF2 KLHDC3 KLHL15 KLHL20 KLHL26 KLHL28 KMT2E KNTC1 KPNA4 KPNA6 KTN1 L3MBTL4 LAMA3 LAMP2 LARP1 LARP4B LARS1 LATS2 LDB2 LEMD3 LENG9 LETM2 LIPA LMBR1L LMNB2 LMOD1 LMTK2 LPL LPP LRCH4 LRP12 LRP5 LRRC15 LRRFIP1 LSM14A MACROH2A1 MADD MAN1A1 MAN2B1 MAP3K15 MAPK9 MAPKAPK2 MARF1 MBIP MCM9 MDN1 ME1 MEGF8 MEPCE METRNL MFSD6 MFSD8 MGAT3 MGAT4A MGRN1 MIA3 MIB1 MIDN MIEF1 MIGA2 MKI67 MKLN1 MKNK2 MLH1 MLLT10 MLXIP MOB1B MON2 MOV10 MPRIP MPV17L2 MRAS MRE11 MROH1 MSH6 MSL1 MTA2 MTDH MTM1 MTMR3 MTMR4 MYADM MYCN MYH10 MYO1B MYO5A MYO9B N4BP1 NAA30 NAA35 NAAA NAGPA NAMPT NCAM2 NCKAP5L NCOR1 NCOR2 NEK9 NHLRC2 NHSL1 NHSL3 NID2 NIFK NOS1AP NOTCH2 NPC1 NPL NPLOC4 NR2F1 NR2F2 NR6A1 NSUN4 NT5C NT5C2 NT5DC2 NT5DC3 NUFIP2 NUP210 NUP58 NVL OAT OBI1 ODC1 OPA1 OTUD4 P4HB PAN3 PARP3 PATJ PC PCNX3 PCSK7 PCYOX1 PDE8A PDIK1L PER1 PER3 PGR PHEX PHF14 PHGDH PIAS2 PIAS4 PICALM PID1 PIGK PIGO PIK3C2B PIK3CB PIK3IP1 PIK3R3 PIKFYVE PIM1 PLA2G6 PLAG1 PLAGL2 PLEKHG4B PLEKHG5 PLEKHM2 PLK3 PLOD1 PLPP4 PODXL POLA1 POLQ POLR2A POM121C POT1 PPARG PPIC PPM1D PPP1CC PPP1R12A PPP1R13L PPP1R14B PPP1R1B PPP1R21 PPP1R26 PPP1R37 PPP2R3A PPP2R5C PPP5C PREX1 PRKAB2 PRKCB PRKX PRP4K PRRC2A PRRC2B PTCD2 PTDSS2 PTK7 PTN PTPA PTPN11 PTPN14 PTPN4 PTPN9 PTPRG PUM1 PURA PWWP2A PWWP2B PXDN PYGO2 QSER1 RAB11FIP2 RAB31 RAB4A RAB9B RABGAP1L RAI1 RALB RALBP1 RALGAPB RALGPS2 RAP1GDS1 RAPGEF2 RASSF5 RAVER1 RAVER2 RB1 RB1CC1 RBBP6 RBM27 RBP5 REEP3 REPS1 RERE RFFL RFLNA RFNG RGL1 RGS14 RGS2 RGS5 RICTOR RIN3 RIOK1 RLF RNF10 RNF130 RNF145 RNF150 RNF180 RNF2 RNF44 ROCK1 ROR1 RPS6KA3 RPS6KA5 RPTOR RRAS2 RRBP1 RSBN1L RSPRY1 RTN3 RUBCN RUMY2 SACK1C SALL1 SAMD4B SASH1 SBF2 SBNO1 SCAF4 SCAF8 SCYL2 SDC4 SDR42E2 SEC16A SEC23IP SEC24D SEC31A SEMA4D SENP6 SEPHS1 SERPINH1 SETD1A SETD5 SF3B3 SGMS1 SGSM3 SH2B3 SH3GL3 SH3RF1 SHISA5 SHROOM3 SIK2 SIK3 SIPA1L2 SIX5 SLC16A5 SLC22A15 SLC24A4 SLC25A1 SLC25A42 SLC30A1 SLC33A1 SLC35A2 SLC35B3 SLC37A2 SLC37A3 SLC38A10 SLC39A10 SLC49A4 SLC52A2 SLC7A3 SLC8A3 SLC9D1 SLMAP SMAD1 SMAD2 SMAD6 SMARCA5 SMARCAD1 SMARCC1 SMARCD1 SMC1A SMG5 SMG7 SMOX SNX11 SNX13 SNX16 SNX17 SNX21 SNX9 SOAT1 SOCS5 SOCS6 SOS1 SOS2 SP2 SPATA2 SPIRE2 SPOCD1 SPPL3 SPTBN2 SREBF1 SRSF1 ST6GAL1 ST6GALNAC4 STAG1 STAMBPL1 STARD3 STAT2 STIMATE STK11IP STK3 STK35 STRN3 SUMO4 SUPT20H SUPT6H SYNRG SZT2 TAB2 TAF4B TASOR TBC1D10B TBC1D13 TBC1D14 TBC1D2 TBC1D20 TBC1D22A TBC1D22B TBC1D23 TBC1D25 TBC1D2B TBC1D8B TBC1D9 TBL1Y TCF19 TDRD6 TEAD1 TECPR1 TENT5C TESK2 TGFBR1 TGM2 THADA TIAL1 TIFA TJAP1 TLN1 TM9SF3 TMEM129 TMEM135 TMEM161A TMEM201 TMEM39A TMEM45A TMEM63A TMEM87B TNFRSF21 TNIP1 TRAK2 TRIM50 TRIM62 TRIM65 TRIM71 TRPM7 TRPV6 TSPAN15 TSPYL1 TTC17 TTC28 TTLL11 TULP4 U2AF2 UACA UBE2O UBE4A UBP1 UBR4 UBR5 UBTF UGT8 UHMK1 UHRF2 UNC5CL UNK UPF1 UPF2 USP10 USP11 USP34 USP36 USP44 USP45 USP46 USP49 USP53 USP6 USP9X VCPIP1 VKORC1 VKORC1L1 VPS13C VPS37C VPS54 VTI1A WDR11 WDR31 WDR33 WDR44 WDR62 WDR7 WDR81 WIPI2 WNK1 WNK2 WNT9B YWHAQ ZBTB18 ZBTB2 ZBTB33 ZBTB42 ZBTB44 ZBTB5 ZDHHC3 ZDHHC5 ZFC3H1 ZFP36 ZFPM1 ZFR2 ZFX ZFYVE26 ZHX1 ZMYM2 ZNF318 ZNF335 ZNF341 ZNF365 ZNF367 ZNF507 ZNF592 ZNF598 ZNF628 ZNF644 ZNF652 ZNF711 ZNRF3 ZRANB3 ZYX ZZZ3

Column: pone.0138799.s010.xlsx-Sheet1-Genes_down_regulated_in_SF_intestine
Caption: part of the intestine, suggesting that this was the most responsive tissue (S5 and **S6**)  Genes downregulated in SFs (intestine).(XLSX)  Click here for additional data file
Genes (221): ABCC11 ABCG5 ABCG8 ACAA1 ACMSD ACSL5 ADAMTSL5 ADGRA2 ADO AGMO ALDOB AMT ANKRD13B ANKRD50 APOA1 AQP1 AQP8 ARHGAP36 ARHGEF10 ASPHD2 ATG13 ATOSA ATP2B2 BEST4 BOC BOK BRCA2 BTC C2CD4A C6orf52 CA4 CCDC120 CCDC28B CD36 CDK19 CDO1 CEBPD CFL1 CFTR CIDEB CLDN15 CLIP3 CPO CPVL CREB3L4 CRLF1 CSRNP2 CTBS CTNNB1 CTSD CTSF CTSL CWC27 CYB5R2 CYP4V2 CYP51A1 CYP8B1 DCAKD DCXR DDAH2 DDIT4L DDX42 DGAT2 DHCR7 DHRS3 DHRS7 DHRSX DIO1 DKK2 DNAJC27 DPP7 EDIL3 EEIG1 EEPD1 EIF4EBP3 ELOVL5 EML1 ENPP6 FABP1 FABP7 FAM13A FAM13B FAM167B FAM20A FAM234B FBXO45 FGL2 FRA10AC1 FRZB FXN FZD4 GABARAPL2 GALC GAMT GASK1B GATA6 GATM GDPD3 GFRA2 GLYCTK GNG2 GOPC GPAT4 GPR153 GPR180 GPX3 GTF2B GUCA2B HAO2 HHIP HMX2 HOGA1 HPSE HSPB8 HSPG2 HVCN1 IFT38 IZUMO1R KANK1 KAT8 KIFC3 KLF15 KLHL24 LGALS2 LGMN LIN7B LMOD1 LRAT LRRC15 MAB21L1 MAB21L2 MAOA MAPK13 MCAT MEIS2 MERTK MGAT4B MLXIPL MT-ND6 MTNR1A MYC MYLK MYO1B MYOCD N4BP2 NAPEPLD NCK1 NEGR1 NEK9 NIT2 NKX3-2 NOA1 NPL NR1D2 NRN1 NTSR1 NUDT15 OCIAD2 ORMDL1 OSR2 P2RY4 PDLIM4 PDZD8 PGAM2 PGGHG PIGC PIK3IP1 PITX1 PKDCC PLEKHM3 PPARGC1A PPP1R3C PPP1R9A PRXL2C PSMB7 RAB6C RBP2 RNF157 RNF166 RPS6KL1 RSAD2 S100P SCPEP1 SCTR SESN3 SH3BP5 SLAIN2 SLC22A16 SLC25A11 SLC26A3 SLC2A2 SLC2A9 SLC30A1 SLC30A8 SLC39A4 SMIM18 SMOC1 SOCS2 SORD SOX7 SQSTM1 SSPN ST3GAL5 TAGLN3 TGIF1 THAP1 TMEM165 TMEM86B TNRC18 TOR2A TP53INP1 TPBG TTC38 UCHL1 VWA1 WWOX XYLB YPEL3 ZBTB26 ZC3H18 ZMYND11

Column: pone.0138799.s015.xlsx-Sheet1-Genes_up_regulated_in_SFs_testis
Caption: Genes upregulated in SFs (testis).(XLSX)  Click here for additional data file
Genes (332): ABHD15 ACACB ACVRL1 ADAM9 ADAR ADCY5 AGO4 AHCTF1 AHNAK AK3 AK4 AK9 AKAP12 AKAP13 ALDH1L2 ANKIB1 ANKRD11 AOC2 AP3S2 APBA2 APLP2 AQP1 ARAF ARB2A ARFGEF1 ARHGEF12 ARHGEF2 ARID1B ARID4B ARRDC3 ATAD2B ATMIN ATP10A ATP11C ATP2B4 ATRN ATRX AXL BAIAP3 BCAM BCAN BDH2 BFAR BLTP1 BLTP2 BMP4 BRD10 BTG1 C1QTNF6 CASP7 CAV1 CCDC120 CCDC13 CD302 CD68 CENPE CFAP54 CFAP57 CFAP65 CHD7 CHN1 CLIP3 CLOCK CLPX CMPK2 CMTM3 CMTM4 CMTM7 CORO2B COTL1 CPD CREB3L1 CSNK1G1 CXADR CYB5R2 DAZAP2 DBP DCBLD1 DCTN4 DDX3Y DDX6 DHRS1 DHRS3 DHX37 DHX58 DNAH10 DNAH5 DNAH9 EAF1 ECT2 EDARADD EIF4E3 EIF5AL1 ENC1 ENTPD3 EPB41L2 EPN2 EPPK1 ESR1 ETNK2 EXOC3 EXOC4 F8 FAM117B FKBP5 FRYL FZD4 FZD5 GAB3 GJA1 GLDC GLUL GOLGA3 GPM6B GPR108 GPR25 GRINA GYS1 HAPLN4 HELZ2 HIF1A HIF3A HSD11B2 HSPB8 HUWE1 HYOU1 IFI44L IFIH1 INF2 INSIG1 IPO11 IRF1 IRF9 ISG15 ITFG1 ITGAV ITGB5 ITGB8 ITM2B ITPRID2 KANK3 KCNQ4 KDM3B KDSR KIAA0232 KLF13 KLHL28 KMT2A LAMA4 LAMP2 LARP4B LBP LCAT LENG8 LGALS3BP LHFPL1 LMO2 LPP LRP2 LRRC15 LRRC17 LTBP2 LTBP3 MADD MAG MAN1A1 MAN2B1 MAPKAPK2 MAVS MC2R ME2 MEF2A MGA MICAL2 MICAL3 MRC2 MYADM MYCBP2 MYCN MYO18A MYO1G NBEAL1 NCOR1 NDST1 NFIC NID2 NOTCH3 NPAT NR1H3 NR2F1 NRARP NRK NT5C3A NT5DC2 NWD2 ODC1 OGFOD2 OPHN1 ORAI2 OTUD7B PCNT PCNX3 PCOLCE2 PDE3B PEF1 PIGN PIK3IP1 PKHD1L1 PLA2G10 PLCG1 PLCH1 PLEKHM2 PNRC2 POPDC2 POSTN PPM1D PPP1R1B PPP1R26 PPP1R37 PPP2R5C PPT2 PRELID3A PRKAB2 PRKCB PTK2 PTPA RAB11FIP2 RAB22A RABGAP1L RALGAPA1 RAVER1 RBM47 RBPMS2 RC3H1 RFX2 RFX5 RGMB RGR RGS3 RGS5 RHOQ RHOU RNASET2 RNF130 RNF145 RNF213 RNF217 RNF24 RSAD2 S1PR2 SACS SDC2 SEMA3E SENP2 SERINC5 SERPINH1 SESN1 SETD1A SFRP2 SGK1 SHISA2 SIPA1L3 SLC16A5 SLC16A9 SLC23A2 SLC25A1 SLC25A48 SLC37A2 SLC5A8 SLC6A20 SLC7A8 SLIT2 SLITRK6 SMARCA5 SMTN SNX22 SOCS6 SOX7 SPOCD1 SPTBN2 SPTLC3 SQOR SRCAP SSTR5 ST6GAL2 STAR STAT2 SULF1 SYNJ1 SYPL1 SYT1 SZT2 TBX1 TDRD6 TGM2 TMEM161B TMEM204 TMEM39A TMEM63C TMEM64 TNK2 TNRC6A TPP1 TRIM37 TSPAN15 TSPAN6 TTF1 TUBB U2AF2 UACA UBE3B UBR4 UHRF2 USP10 USP20 UST UTP23 VPS37C VPS50 WDR11 WDR44 WNK3 WSCD2 YKT6 ZBTB26 ZFPM1 ZNF365 ZNF462 ZNF516 ZNFX1 ZSWIM5 ZZEF1

Column: pone.0138799.s014.xlsx-Sheet1-Genes_down_regulated_in_SF_Ovary
Caption: Genes downregulated in SFs (ovary).(XLSX)  Click here for additional data file
Genes (94): ABI3 ADAM15 ADSS1 ANXA3 ANXA9 ARID3C ASB6 B3GAT1 BBS12 BHLHA15 BLVRB C2CD4A CA4 CBX8 CDO1 CEBPA CEP57 CHST12 CKB CMBL COMMD3 CPB2 CRYL1 CYBA DCAKD DHRS7 DMBX1 DNPEP ECHDC3 EDN1 EEF1AKMT1 FAM167A FAM234B FGD2 FOSL2 FOXA1 FRS3 GEM GLIPR2 GNB1L GNB4 GPR132 HACD1 HNMT HSD17B14 HSPB8 IFT43 KHK KLF10 KLHL10 LECT2 LIPH LPCAT4 LRRC34 MORN3 MRPL36 MRPL52 MT-CYB MT-ND5 MT-ND6 NAPEPLD NAPSA NDUFA5 NIPSNAP3A NOTO NPB OSR2 PCOLCE2 PDYN PFDN1 PGLYRP1 PKD2L1 PLIN2 PRR14L PSMB10 PTH2 RANGRF RNF32 SFRP5 SLC1A1 SLC25A53 SMAD9 SNAI2 SOX17 SYCE2 TAC3 TAPBPL TBX3 TGS1 THRSP TMEM200C TMPRSS7 UNC45B WNT11

Column: pone.0138799.s016.xlsx-Sheet1-Genes_down_regulated_in_SFs_testis
Caption: expression level in the SF tissues. The numbers of responsive genes were clearly tissue-dependent (S1–**S12**)  Genes downregulated in SFs (testis).(XLSX)  Click here for additional data file
Genes (93): AK8 ANAPC13 ANXA3 ARRDC1 ATP5MF B4GALT7 B9D2 BOLA1 BTBD8 CCDC142 CCDC66 CCR7 CDKL1 CEP72 CHAC1 COA4 COA8 COPS9 COQ4 COX4I2 CPO CYP51A1 DNTTIP1 ECH1 EFHB EIPR1 ENDOU ERFE EXOSC7 FAABTP FAM167A FOS GAPDH GBGT1 GGCT GNB1L GNG2 H1-8 HPCAL1 HSPB1 IFT20 IMP4 IQCB1 KNG1 KRT222 LMF1 LMO1 MAP6D1 MCAT MECR MRPL2 MRPL36 MRPL41 NDUFA12 NDUFS5 NRGN NUDT15 NUPR1 PDCD2L PHLDA2 POPDC1 PPP1R35 PSMB6 RBM17 RDH5 RNASEH2B RPS28 RPS29 RWDD2B S100A12 S100G SAT1 SLC25A21 SLX4 SQSTM1 SYTL1 TAF6L TESPA1 TGDS TMEM107 TMEM81 TRAPPC1 TYW2 UGT2A1 UIMC1 URAD VKORC1 WASHC3 YIPF2 ZAR1 ZCCHC9 ZFAT ZNF414

Column: pone.0138799.s009.xlsx-Sheet1-Genes_upregulated_in_SF_intestine
Caption: the caudal part of the intestine, suggesting that this was the most responsive tissue (**S5**)  Genes upregulated in SFs (intestine).(XLSX)  Click here for additional data file
Genes (1389): AARSD1 ABCB10 ABCD3 ABCD4 ABCF1 ABCF2 ABHD10 ABHD11 ABHD15 ABHD17B ABRACL ABT1 ACAA2 ACAD8 ACAP1 ACAT2 ACBD3 ACBD6 ACLY ACOT7 ACOT8 ACP1 ACP5 ACP6 ACSBG2 ACSL4 ACTL6A ACTR10 ACTR2 ADAM10 ADIPOR1 ADIPOR2 ADPRS ADSS2 AFG1L AGPAT4 AGPAT5 AGT AIF1 AIFM1 AIP AK3 AK4 AKT1 ALAD ALAS1 ALDH16A1 ALDH8A1 ALG2 ALG3 ALG9 ALKBH3 ALKBH8 AMACR ANAPC10 ANAPC11 ANKFY1 ANKMY2 ANKRD49 ANLN ANXA9 AP1B1 AP1S1 AP2A1 AP2S1 AP5M1 APEH APEX2 APH1B API5 AQP12A AQR AREL1 ARFGAP1 ARHGAP11B ARHGAP15 ARHGAP18 ARHGAP25 ARHGAP26 ARHGAP9 ARHGEF16 ARHGEF38 ARL2BP ARL5A ARPC1A ARPC1B ARSB ARSL ASNS ASPDH ASPM ASPSCR1 ATAD1 ATF3 ATG16L1 ATIC ATP13A1 ATP5PB ATP5PO ATP6V0D1 ATP6V1B2 ATP6V1D ATP6V1H ATPAF1 AUH AURKA AURKAIP1 AURKB B3GNT9 B4GALT1 BABAM2 BAG4 BANF1 BAP1 BCCIP BCKDHA BCL10 BCL7B BET1 BGN BIRC5 BLMH BLNK BLOC1S6 BLVRB BLZF1 BOLA3 BPNT1 BPNT2 BRF1 BRIX1 BTBD1 BTF3L4 BUB3 BUD23 BYSL C1D C1QBP C2CD2 C6 C9 CA5A CAB39 CAB39L CADM4 CALCOCO2 CALM1 CALML4 CALR CANX CAP1 CAPN1 CAPN11 CAPZA2 CAPZB CASP12 CASP7 CBFB CBX5 CCDC43 CCDC97 CCN1 CCNA2 CCNB1 CCNB2 CCNG1 CCNH CCNQ CCS CCT5 CCT6A CCT7 CCT8 CCZ1B CD302 CD63 CD68 CD79B CDC123 CDC25B CDC42EP5 CDC50B CDCA7 CDCA8 CDH17 CDHR2 CDK1 CDK2 CDK2AP2 CDK5RAP1 CDK8 CDKN3 CDV3 CEBPB CEBPZ CENPF CENPK CENPQ CFDP1 CFL2 CFLAR CFP CGREF1 CHAC1 CHID1 CHMP1A CHMP2A CHMP2B CHP1 CHPT1 CHTF8 CIAO1 CIB1 CISD2 CLCC1 CLN8 CLPTM1 CLRN3 CLTC CLTCL1 CMAS CMPK1 CMTM3 CMTM4 CMTM6 CNIH4 CNN2 CNP CNPY2 COA3 COMMD10 COMMD5 COMMD6 COMMD9 COMTD1 COPA COPB1 COPB2 COPG2 COPS3 COPS8 COQ10A COQ2 COQ9 CORO1A CORO7 COTL1 COX10 COX17 COX20 COX4I1 COX6B1 COXFA4 CPOX CPSF2 CPSF4 CPSF6 CPTP CRCP CRNKL1 CSE1L CSF3R CSNK2A1 CSTF3 CTNNA1 CUTA CUX1 CUZD1 CWF19L2 CYB561 CYB5B CYBA CYRIA CYSLTR1 DAO DARS2 DCHS2 DCK DCTN2 DCTN5 DCTPP1 DCUN1D1 DDA1 DDC DDX18 DDX19A DDX51 DDX56 DEF6 DEGS1 DEGS2 DEK DENND1A DEPDC4 DHDDS DHPS DHX33 DHX38 DIAPH3 DIMT1 DLAT DLST DNAJA4 DNAJB9 DNAJC14 DNAJC15 DNAJC17 DNAJC21 DNAJC25 DNAJC30 DNAJC4 DNAJC5G DNAJC6 DNAJC8 DNASE2B DNTTIP2 DOHH DPAGT1 DPEP1 DPP3 DRAM1 DRAM2 DRG1 DSC1 DSCC1 DTX3 DTX3L DUSP10 DUSP12 DUSP4 DUSP5 DUSP6 DUT DYNC1LI2 DYNLL1 DYRK2 DYRK3 EAF2 EBNA1BP2 EBP ECD ECHDC3 ECHS1 ECI2 ECPAS EDA EFTUD2 EGLN2 EGR1 EHBP1L1 EHD1 EIF1AD EIF2B3 EIF2B4 EIF2B5 EIF2S2 EIF3B EIF3CL EIF3H EIF3J EIF6 ELANE ELK4 ELMO3 ELOC ELOVL7 EMB EMC1 EMC6 EMC8 EML2 ENOPH1 ENPP4 ENTPD4 ENTPD7 EPPK1 EPS8L2 ERAP1 ERAP2 ERCC3 ERI2 ERLIN1 ERP27 ERP44 ESYT3 ETFA ETFB ETHE1 ETNK1 ETV7 EVA1A EXOC4 EXOC5 EXOC8 EXOSC2 EZH2 FA2H FAF2 FAM111B FAM177B FAM219B FAM76B FAM8A1 FARSA FARSB FASTKD4 FBXL15 FBXO22 FBXO4 FBXO44 FBXO46 FCF1 FERMT1 FGFR1OP2 FILIP1L FITM2 FKBP2 FKBP5 FLAD1 FNTA FOS FOSL1 FOSL2 FRG1 FRK FTSJ3 FUBP3 FXR1 G2E3 GALE GALK2 GALNT12 GALNT2 GALNT6 GAPDHS GATC GCA GCAT GCLM GCNT1 GCNT4 GDA GDI2 GDPD1 GDPD4 GEMIN7 GET3 GFM1 GFPT2 GGH GGPS1 GINS3 GIPC1 GJB3 GLE1 GLOD5 GLRX GLRX5 GLT8D1 GLUL GMDS GMPR2 GNA12 GNB4 GNL2 GNL3 GNPDA1 GNPNAT1 GNPTAB GOLM2 GOT2 GPATCH4 GPD1L GPHRB GPR108 GPX8 GRINA GRWD1 GSR GSS GTSE1 GUF1 GZMA H1-0 H2AZ1 H4C3 HABP2 HADH HADHB HAUS7 HBS1L HDAC10 HDAC11 HDAC8 HDDC3 HDGFL1 HEATR3 HELZ2 HGH1 HGS HIF3A HIGD1A HIGD2B HIVEP3 HMGB2 HMMR HSBP1 HSDL2 HSP90B1 HSPA14 HSPE1 HTATIP2 HTATSF1 HTRA2 HYAL3 IDH3B IFNAR1 IGSF5 IKBKB IL17RA IL17REL IL1B IL21R IL22RA1 IL2RG IMP3 IMPDH2 INCENP INO80B INPP5D INTS5 INTS8 INTS9 IQGAP2 IREB2 IRF1 IST1 ITPKC JAK1 JAK3 JMJD8 JUP KARS1 KAT2A KCNK6 KEAP1 KIAA0513 KIF18A KIF20A KIF2C KIFC1 KLF13 KLF3 KLF9 KLHL27 KLK13 KNG1 KPNA1 KRR1 KXD1 LACC1 LACTB LAP3 LAS1L LBP LCK LCN15 LCP1 LENG9 LETMD1 LGALS3 LHFPL2 LHPP LIMA1 LIN9 LLGL2 LMF2 LPAR3 LRPAP1 LRPPRC LRRC42 LRRC57 LRRC59 LRRC8C LRRFIP1 LSM1 LSM14A LSM4 LTB4R2 LYAR LYN LYPLA2 LYSMD2 LYSMD3 LZIC MACROD2 MACROH2A1 MAD1L1 MAD2L1BP MAGT1 MAK16 MAN1C1 MANF MAP2K2 MAP7 MAPKAPK2 MAPRE1 MAPRE3 MARS2 MBD1 MBLAC2 MBOAT7 MCAT MCL1 MCRIP1 MCTS1 MDK MDM2 ME2 MEAK7 MECR MED14 MED28 MED30 MELK MELTF METAP1 METTL1 METTL16 METTL2A METTL5 METTL6 METTL9 MFSD11 MGAT4A MIB1 MICOS10 MICU1 MIDN MIGA2 MIS12 MIS18A MIS18BP1 MIX23 MKI67 MLEC MLST8 MLX MLYCD MMACHC MNMIP1 MOB1B MOB3A MOGS MOSPD2 MOV10 MPC2 MPEG1 MPHOSPH10 MPHOSPH6 MPI MPV17L2 MRPL11 MRPL12 MRPL13 MRPL15 MRPL17 MRPL19 MRPL27 MRPL34 MRPL35 MRPL37 MRPL43 MRPL44 MRPL47 MRPL48 MRPL49 MRPS11 MRPS14 MRPS16 MRPS18B MRPS21 MRPS23 MRPS24 MRPS25 MRPS27 MRPS30 MRPS31 MRPS35 MRPS6 MRPS7 MRRF MTDH MTFP1 MTFR1 MTFR1L MTHFD2 MTMR10 MTMR2 MTMR9 MTPAP MTRF1L MUC2 MYBBP1A MYCN MYD88 MYL12B MYO1F N4BP3 NAA50 NAA60 NAB1 NANS NARS1 NARS2 NAT10 NCAPD2 NCAPG NCBP2 NCCRP1 NCF1 NCSTN NDUFA7 NDUFA8 NDUFAB1 NDUFAF3 NDUFAF4 NDUFB2 NDUFB6 NDUFS3 NDUFS7 NDUFS8 NECAP2 NEK6 NFE2L3 NFYB NGDN NGEF NGLY1 NHEJ1 NHLRC2 NIFK NIP7 NIPAL3 NKRF NKX2-3 NME1 NOAZFP NOC2L NOC4L NOL6 NOP14 NOP16 NOP2 NOP58 NOSIP NOXA1 NPEPL1 NPLOC4 NPM1 NPM3 NR1H4 NRBF2 NSDHL NSFL1C NSL1 NSUN5 NT5DC2 NT5DC3 NUCKS1 NUDC NUDCD1 NUDT2 NUDT4 NUDT8 NUF2 NUP210 NUP35 NUP43 NUP50 NUP58 NUP93 NUS1 NUTF2 OCIAD1 ODC1 OSGEPL1 OSTC OSTF1 OTUD6A OVCA2 OXA1L OXNAD1 P4HB PABPN1 PAICS PAIP2B PAOX PAPSS1 PARD6B PARP1 PARP4 PARP9 PBK PCCB PCMT1 PCNA PCNP PDCD5 PDCD6 PDCD6IP PDE4C PDE7A PDIA3 PDIA5 PDPK1 PDSS1 PELO PES1 PFDN2 PFDN5 PGAM5 PGAP3 PGD PGGT1B PGLS PGLYRP1 PGM3 PGS1 PHB1 PHETA2 PHF5A PHKG2 PIAS4 PIGB PIGH PIGO PIGT PIGW PIK3C2B PIM2 PITRM1 PKP2 PLA2G4A PLA2G7 PLA2R1 PLAA PLCG2 PLCXD1 PLD3 PLEK PLEKHA1 PLEKHA6 PLEKHH3 PLEKHJ1 PLEKHM1 PLK1 PLOD1 PLP2 PLRG1 PLSCR3 PMM2 PMP22 PMPCA PMPCB POLD3 POLDIP3 POLL POLR1B POLR1C POLR1F POLR2C POLR2H POLR3A POLR3C POLR3H POMP POP4 PPA2 PPAN PPID PPIH PPIL4 PPL PPM1G PPOX PPP1CC PPP1R26 PPP2R1B PPP4C PPP4R3B PPP5C PPP6C PRC1 PRCP PRDM1 PRDX1 PREB PREP PRKAA1 PRKAG1 PRKCB PRMT1 PRMT3 PRMT9 PROM2 PRPF18 PRPF19 PRPF3 PRPF40A PRPF8 PRSS22 PRXL2B PSMA1 PSMA2 PSMA3 PSMA4 PSMA5 PSMA6 PSMA8 PSMB1 PSMB10 PSMB2 PSMB3 PSMB4 PSMB9 PSMC1 PSMC2 PSMC3 PSMC5 PSMC6 PSMD1 PSMD10 PSMD12 PSMD13 PSMD14 PSMD2 PSMD3 PSMD5 PSMD6 PSMD7 PSMD8 PSME1 PSME2 PSME3 PSMG1 PSMG2 PSMG4 PTAFR PTCD3 PTF1A PTGES3 PTK6 PTMA PTP4A1 PTPN1 PTPRC PTPRH PTRH2 PTTG1 PUM3 PWWP2B PXMP2 PXMP4 PYGB QPCTL QTRT1 R3HCC1 RAB11A RAB11FIP2 RAB13 RAB1B RAB27A RAB44 RABEP2 RABGAP1L RABGGTA RABGGTB RABIF RALA RAMAC RAMP2 RAN RANBP1 RANBP2 RBBP5 RBCK1 RBM12B RBM42 RELA RELB REXO2 REXO4 RFC2 RFC3 RFC5 RFK RFT1 RGCC RGS18 RGS2 RHOA RHOB RHOBTB3 RHOG RHOT2 RILPL2 RIOK2 RIPK1 RNASEH1 RNASET2 RNF114 RNF115 RNF128 RNF14 RNF145 RNF181 RNF223 RNF26 RNF41 RNFT1 RP2 RPA3 RPA4 RPF2 RPL10L RPL7L1 RPN2 RPP38 RPS19BP1 RPUSD1 RRP15 RRP36 RRP7A RRP9 RRS1 RSL1D1 RSU1 RTCA RTN3 RUBCN RUMY2 RUSC1 RUVBL1 RUVBL2 S100G SACK1H SAE1 SAMSN1 SAP30L SAR1B SASH3 SCARA3 SCFD1 SCRN3 SDC2 SDHA SEC61B SEH1L SEPHS2 SEPTIN12 SERPINB1 SERPINE2 SF3A1 SF3A2 SF3A3 SF3B3 SF3B4 SF3B5 SFMBT2 SFPQ SFXN2 SFXN3 SGK3 SGO1 SGPP2 SGSM3 SH2D2A SH2D3A SH3BGRL SHE SHISA5 SHLD2 SIL1 SKA1 SKP1 SLC10A3 SLC10A7 SLC1A1 SLC1A5 SLC25A10 SLC25A20 SLC25A33 SLC25A35 SLC25A42 SLC26A1 SLC28A2 SLC29A3 SLC30A5 SLC31A1 SLC35A5 SLC35B3 SLC35E1 SLC35E3 SLC35G1 SLC39A1 SLC40A1 SLC44A4 SLC46A1 SLC48A1 SLC49A4 SLC5A11 SLC5A3 SLC66A2 SLC68A1 SLC6A18 SLC6A20 SLC75A1 SLC8B1 SLC9B2 SMARCA5 SMARCD1 SMC4 SMG9 SMS SND1 SNIP1 SNRNP200 SNRNP40 SNRPA SNRPA1 SNRPD2 SNRPD3 SNRPE SNRPF SNRPG SNU13 SNX11 SNX12 SNX17 SNX5 SOCS1 SOCS3 SOD2 SOD3 SPATA2L SPC24 SPCS2 SPCS3 SPDL1 SPIC SPTLC1 SQOR SRD5A1 SRP14 SRP19 SRPRB SRSF1 SRSF7 SSB SSBP1 SSR2 SSR4 ST13 STAP1 STARD7 STAT4 STEAP3 STEAP4 STIM1 STIP1 STK3 STK38 STOML1 STOML2 STRADA STXBP3 SUCLA2 SUMO4 SUPT4H1 SURF6 SUV39H1 SYNC SYNJ2BP TACC3 TAF6 TAGAP TALDO1 TAMM41 TAP1 TAPBPL TAX1BP3 TBC1D2 TBC1D23 TBCB TBCC TBL1Y TBL3 TC2N TCP1 TEC TERT TES TFDP3 THAP12 THAP5 THEM4 THOP1 THRSP THUMPD3 THYN1 TIMM10 TIMM10B TIMM17A TIMM22 TIMM9 TKTL2 TLR6 TLR7 TM4SF18 TM7SF2 TM9SF2 TM9SF3 TMC4 TMC5 TMED10 TMED2 TMED4 TMED5 TMED6 TMED7-TICAM2 TMED9 TMEM126B TMEM129 TMEM135 TMEM161B TMEM167A TMEM183A TMEM208 TMEM33 TMEM39A TMEM41B TMEM45A TMEM68 TMEM70 TMPRSS13 TMX1 TNFAIP3 TNFRSF1A TNFRSF1B TNFSF11 TNIP1 TNIP2 TNK1 TOMM22 TOMM34 TOMM40 TOMM70 TOR1B TPMT TPP1 TPP2 TPRG1 TPRKB TPX2 TRAFD1 TRAP1 TRAPPC6B TREH TRIAP1 TRMT10B TRMT112 TRUB2 TSC22D3 TSEN15 TSNAX TSPAN14 TSPO TSR1 TSTD1 TTC13 TTC31 TTF2 TTK TTPAL TUBA1A TUBA1B TUBA1C TWF1 TXK TXN2 TXNDC12 TXNDC17 TXNDC2 TXNL1 TXNL4A TXNRD3 UAP1 UBA7 UBASH3B UBE2A UBE2D2 UBE2L3 UBE2S UBE3C UBE4A UBE4B UBL3 UCHL3 UCHL5 UCK2 UFM1 UFSP2 UGGT1 UHRF1 UNC45A UNKL UPP1 UPP2 UPRT UQCRC1 UQCRQ UROD USP1 USP10 USP39 USP47 USP5 UXT VAC14 VARS1 VAV2 VCP VKORC1 VMA22 VPS25 VPS26B VPS28 VPS33A VPS36 VPS37B VPS37C VPS54 VPS72 VRK1 VRK3 VTI1B WARS1 WASHC3 WASHC5 WDFY1 WDR1 WDR12 WDR36 WDR43 WEE1 XAB2 XXYLT1 YARS1 YDJC YEATS4 YIF1A YKT6 YRDC YWHAE YWHAQ ZAP70 ZBTB3 ZBTB8B ZC3H12D ZC3HC1 ZCCHC13 ZCCHC4 ZDHHC13 ZDHHC15 ZDHHC7 ZFP36 ZMAT5 ZMPSTE24 ZNF207 ZNF311 ZNF346 ZNF366 ZNF592 ZNF598 ZNF683 ZNHIT3 ZNRD2 ZPR1

Column: pone.0138799.s007.xlsx-Sheet1-Genes_upregulated_in_SF_eye
Caption: The table lists the GO annotation terms for 112 genes in **S3 Table**  Genes upregulated in SFs (eye).(XLSX)  Click here for additional data file
Genes (49): ALAS2 ARL5C B3GNT8 BATF CDKN3 CEBPB CEBPD COQ10A DBP DIO2 DSC1 DUSP1 EFCAB10 ELOVL7 EPOR ERFE F2RL1 FAM107B FKBP5 FOS FOSB GALNT6 GAS2L3 GP9 HIVEP1 HSD11B2 KLF13 KLF14 KLF4 KLF9 LAMB3 MKNK2 NPAS4 NR4A3 PCK2 PHKG2 PHLDA2 PLA2G7 PLEK2 PMM1 RGS13 SCEL SLC25A35 SLC25A43 ST6GALNAC1 STK35 TMEM167A TTC34 ZFP36
